Paper: PMC9880519 (part 8 of 9)
Gene lists read by software from the paper's tables and supplementary files (Rummagene). Names were converted to human gene symbols, whatever the organism studied; row order is not kept.

Column: PUL2-13-e12191-s003.xlsx-Sheet1-Unnamed_613
Caption: their association with complicated COVID‐19 infection. The endophenotype‐associated genes can be found in File **S3**  Supporting information  Click here for additional data file
Genes (6): AGER CERS2 CSRP2 IL31 NFKBIE USF1

Column: PUL2-13-e12191-s003.xlsx-Sheet1-Unnamed_614
Caption: their association with complicated COVID‐19 infection. The endophenotype‐associated genes can be found in File **S3**  Supporting information  Click here for additional data file
Genes (6): ANKHD1 CD247 LOXL3 NFKBIL1 PRAMEF5 RHOA

Column: PUL2-13-e12191-s003.xlsx-Sheet1-Unnamed_615
Caption: their association with complicated COVID‐19 infection. The endophenotype‐associated genes can be found in File **S3**  Supporting information  Click here for additional data file
Genes (6): CNBP NAF1 NNMT RETN SUMO4 TET1

Column: PUL2-13-e12191-s003.xlsx-Sheet1-Unnamed_616
Caption: their association with complicated COVID‐19 infection. The endophenotype‐associated genes can be found in File **S3**  Supporting information  Click here for additional data file
Genes (6): BPIFB1 CXCL12 ENTPD4 NPY RHOC SIPA1

Column: PUL2-13-e12191-s003.xlsx-Sheet1-Unnamed_617
Caption: their association with complicated COVID‐19 infection. The endophenotype‐associated genes can be found in File **S3**  Supporting information  Click here for additional data file
Genes (6): CD86 GLIPR1 INSIG2 LTBP2 NPC1 TNFRSF11A

Column: PUL2-13-e12191-s003.xlsx-Sheet1-Unnamed_618
Caption: their association with complicated COVID‐19 infection. The endophenotype‐associated genes can be found in File **S3**  Supporting information  Click here for additional data file
Genes (6): ANXA3 DIPK2A IL27RA LRP2 MYH7 PGRMC1

Column: PUL2-13-e12191-s003.xlsx-Sheet1-Unnamed_619
Caption: their association with complicated COVID‐19 infection. The endophenotype‐associated genes can be found in File **S3**  Supporting information  Click here for additional data file
Genes (6): FADS3 MYO10 MYO5B RARA ROCK2 ZDBF2

Column: PUL2-13-e12191-s003.xlsx-Sheet1-Unnamed_620
Caption: their association with complicated COVID‐19 infection. The endophenotype‐associated genes can be found in File **S3**  Supporting information  Click here for additional data file
Genes (6): ANKRD28 AR ATF3 CD36 LMAN1 TRPM2

Column: PUL2-13-e12191-s003.xlsx-Sheet1-Unnamed_621
Caption: their association with complicated COVID‐19 infection. The endophenotype‐associated genes can be found in File **S3**  Supporting information  Click here for additional data file
Genes (6): ATOX1 LIPE NDUFB3 RUNX1 SLC38A5 SLIT3

Column: PUL2-13-e12191-s003.xlsx-Sheet1-Unnamed_622
Caption: their association with complicated COVID‐19 infection. The endophenotype‐associated genes can be found in File **S3**  Supporting information  Click here for additional data file
Genes (6): ATIC FZD7 HSD17B6 KCTD12 LIG1 SIRPB1

Column: PUL2-13-e12191-s003.xlsx-Sheet1-Unnamed_623
Caption: their association with complicated COVID‐19 infection. The endophenotype‐associated genes can be found in File **S3**  Supporting information  Click here for additional data file
Genes (6): CBFA2T3 LAX1 LIG3 LMCD1 NEFH OASL

Column: PUL2-13-e12191-s003.xlsx-Sheet1-Unnamed_624
Caption: their association with complicated COVID‐19 infection. The endophenotype‐associated genes can be found in File **S3**  Supporting information  Click here for additional data file
Genes (6): AKR1C3 FBXO42 GAL IL11 ISG20 PSMD9

Column: PUL2-13-e12191-s003.xlsx-Sheet1-Unnamed_625
Caption: their association with complicated COVID‐19 infection. The endophenotype‐associated genes can be found in File **S3**  Supporting information  Click here for additional data file
Genes (6): ANGPTL4 AQP4 DEGS1 FKTN NTF3 PSMD12

Column: PUL2-13-e12191-s003.xlsx-Sheet1-Unnamed_626
Caption: their association with complicated COVID‐19 infection. The endophenotype‐associated genes can be found in File **S3**  Supporting information  Click here for additional data file
Genes (6): IGF2R IRAK4 MYB PAG1 SLC30A8 SLC4A4

Column: PUL2-13-e12191-s003.xlsx-Sheet1-Unnamed_627
Caption: their association with complicated COVID‐19 infection. The endophenotype‐associated genes can be found in File **S3**  Supporting information  Click here for additional data file
Genes (6): APOH HLX INSIG2 NECTIN2 SLC38A4 SNAP23

Column: PUL2-13-e12191-s003.xlsx-Sheet1-Unnamed_628
Caption: their association with complicated COVID‐19 infection. The endophenotype‐associated genes can be found in File **S3**  Supporting information  Click here for additional data file
Genes (6): FASLG FGF17 IL18R1 LCE3C ORM1 PDK3

Column: PUL2-13-e12191-s003.xlsx-Sheet1-Unnamed_629
Caption: their association with complicated COVID‐19 infection. The endophenotype‐associated genes can be found in File **S3**  Supporting information  Click here for additional data file
Genes (6): ETS1 ITGB1 ITIH1 NR1I2 NT5E TNFRSF10A

Column: PUL2-13-e12191-s003.xlsx-Sheet1-Unnamed_630
Caption: their association with complicated COVID‐19 infection. The endophenotype‐associated genes can be found in File **S3**  Supporting information  Click here for additional data file
Genes (6): ACTN3 GPRC5A ITGB1 NTS SPN STRAP

Column: PUL2-13-e12191-s003.xlsx-Sheet1-Unnamed_631
Caption: their association with complicated COVID‐19 infection. The endophenotype‐associated genes can be found in File **S3**  Supporting information  Click here for additional data file
Genes (6): CCND2 ITGB2 MIMS1 OAZ1 TFAP2A TRIM59

Column: PUL2-13-e12191-s003.xlsx-Sheet1-Unnamed_632
Caption: their association with complicated COVID‐19 infection. The endophenotype‐associated genes can be found in File **S3**  Supporting information  Click here for additional data file
Genes (6): H3-3A HPS4 IRAK2 LDHA PAFAH1B1 SPPL2A

Column: PUL2-13-e12191-s003.xlsx-Sheet1-Unnamed_633
Caption: their association with complicated COVID‐19 infection. The endophenotype‐associated genes can be found in File **S3**  Supporting information  Click here for additional data file
Genes (6): JAK1 MINK1 NAT1 PLXNB1 PPP1R3G SPPL2B

Column: PUL2-13-e12191-s003.xlsx-Sheet1-Unnamed_634
Caption: their association with complicated COVID‐19 infection. The endophenotype‐associated genes can be found in File **S3**  Supporting information  Click here for additional data file
Genes (6): FGFR4 KLRC1 PAFAH1B2 SOCS3 SPPL3 TNFRSF21

Column: PUL2-13-e12191-s003.xlsx-Sheet1-Unnamed_635
Caption: their association with complicated COVID‐19 infection. The endophenotype‐associated genes can be found in File **S3**  Supporting information  Click here for additional data file
Genes (6): CCDC97 KLRC2 MGAT5 NME1 PLEKHO2 YEATS2

Column: PUL2-13-e12191-s003.xlsx-Sheet1-Unnamed_636
Caption: their association with complicated COVID‐19 infection. The endophenotype‐associated genes can be found in File **S3**  Supporting information  Click here for additional data file
Genes (6): CCRL2 CDV3 IRF2 MIF OSMR P2RX1

Column: PUL2-13-e12191-s003.xlsx-Sheet1-Unnamed_637
Caption: their association with complicated COVID‐19 infection. The endophenotype‐associated genes can be found in File **S3**  Supporting information  Click here for additional data file
Genes (6): CLDN2 ITGA4 MKI67 MXRA7 WDR6 ZFPM1

Column: PUL2-13-e12191-s003.xlsx-Sheet1-Unnamed_638
Caption: their association with complicated COVID‐19 infection. The endophenotype‐associated genes can be found in File **S3**  Supporting information  Click here for additional data file
Genes (6): CD46 CROT IL33 ITGA1 MLF1 SKAP1

Column: PUL2-13-e12191-s003.xlsx-Sheet1-Unnamed_639
Caption: their association with complicated COVID‐19 infection. The endophenotype‐associated genes can be found in File **S3**  Supporting information  Click here for additional data file
Genes (6): AFF1 CD200R1 DPP9 ITCH ITGAM SLC5A3

Column: PUL2-13-e12191-s003.xlsx-Sheet1-Unnamed_640
Caption: their association with complicated COVID‐19 infection. The endophenotype‐associated genes can be found in File **S3**  Supporting information  Click here for additional data file
Genes (6): AREG CA9 ITGAV MBNL1 TRPM4 XRCC2

Column: PUL2-13-e12191-s003.xlsx-Sheet1-Unnamed_641
Caption: their association with complicated COVID‐19 infection. The endophenotype‐associated genes can be found in File **S3**  Supporting information  Click here for additional data file
Genes (6): ELN HSPA5 LCE2A MC4R NOX5 PXDN

Column: PUL2-13-e12191-s003.xlsx-Sheet1-Unnamed_642
Caption: their association with complicated COVID‐19 infection. The endophenotype‐associated genes can be found in File **S3**  Supporting information  Click here for additional data file
Genes (6): EPCAM HIPK2 L1CAM PLA2G7 VAMP8 XIAP

Column: PUL2-13-e12191-s003.xlsx-Sheet1-Unnamed_643
Caption: their association with complicated COVID‐19 infection. The endophenotype‐associated genes can be found in File **S3**  Supporting information  Click here for additional data file
Genes (5): ADIPOR2 GMDS HRAS MAP1A NUP62

Column: PUL2-13-e12191-s003.xlsx-Sheet1-Unnamed_644
Caption: their association with complicated COVID‐19 infection. The endophenotype‐associated genes can be found in File **S3**  Supporting information  Click here for additional data file
Genes (6): APCS CSF1 DOCK2 MAPT RELA XRCC4

Column: PUL2-13-e12191-s003.xlsx-Sheet1-Unnamed_645
Caption: their association with complicated COVID‐19 infection. The endophenotype‐associated genes can be found in File **S3**  Supporting information  Click here for additional data file
Genes (6): APOF INTU MAT1A PLAUR SFTPA1 XRCC5

Column: PUL2-13-e12191-s003.xlsx-Sheet1-Unnamed_646
Caption: their association with complicated COVID‐19 infection. The endophenotype‐associated genes can be found in File **S3**  Supporting information  Click here for additional data file
Genes (6): ACACB EPHB2 KCNH1 POLB SFTPA2 YES1

Column: PUL2-13-e12191-s003.xlsx-Sheet1-Unnamed_647
Caption: their association with complicated COVID‐19 infection. The endophenotype‐associated genes can be found in File **S3**  Supporting information  Click here for additional data file
Genes (6): CRISPLD2 HLA-E KDF1 POLG TLR3 ZAP70

Column: PUL2-13-e12191-s003.xlsx-Sheet1-Unnamed_648
Caption: their association with complicated COVID‐19 infection. The endophenotype‐associated genes can be found in File **S3**  Supporting information  Click here for additional data file
Genes (6): CA3 FERMT1 IFI27 RAET1E SEMA5B TP63

Column: PUL2-13-e12191-s003.xlsx-Sheet1-Unnamed_649
Caption: their association with complicated COVID‐19 infection. The endophenotype‐associated genes can be found in File **S3**  Supporting information  Click here for additional data file
Genes (6): DDR1 GATA3 HES1 PON3 RDH10 SP110

Column: PUL2-13-e12191-s003.xlsx-Sheet1-Unnamed_650
Caption: their association with complicated COVID‐19 infection. The endophenotype‐associated genes can be found in File **S3**  Supporting information  Click here for additional data file
Genes (6): ALMS1 APOC2 GATA2 MT3 PRPS2 TOLLIP

Column: PUL2-13-e12191-s003.xlsx-Sheet1-Unnamed_651
Caption: their association with complicated COVID‐19 infection. The endophenotype‐associated genes can be found in File **S3**  Supporting information  Click here for additional data file
Genes (6): CXCR4 HEATR5B NRBF2 PAG1 RAPGEF5 ZMIZ1

Column: PUL2-13-e12191-s003.xlsx-Sheet1-Unnamed_652
Caption: their association with complicated COVID‐19 infection. The endophenotype‐associated genes can be found in File **S3**  Supporting information  Click here for additional data file
Genes (6): BECN1 FLNB FTO PLAUR SLC40A1 SOCS3

Column: PUL2-13-e12191-s003.xlsx-Sheet1-Unnamed_653
Caption: their association with complicated COVID‐19 infection. The endophenotype‐associated genes can be found in File **S3**  Supporting information  Click here for additional data file
Genes (6): ACSL4 CXCL1 IL6 KRT1 PLCB2 ST8SIA2

Column: PUL2-13-e12191-s003.xlsx-Sheet1-Unnamed_654
Caption: their association with complicated COVID‐19 infection. The endophenotype‐associated genes can be found in File **S3**  Supporting information  Click here for additional data file
Genes (6): HCK MAP3K1 NOS3 PLCB3 TAF9B TLR10

Column: PUL2-13-e12191-s003.xlsx-Sheet1-Unnamed_655
Caption: their association with complicated COVID‐19 infection. The endophenotype‐associated genes can be found in File **S3**  Supporting information  Click here for additional data file
Genes (6): ANXA11 CSNK2B H3-4 NEDD4 PLTP ZCCHC14

Column: PUL2-13-e12191-s003.xlsx-Sheet1-Unnamed_656
Caption: their association with complicated COVID‐19 infection. The endophenotype‐associated genes can be found in File **S3**  Supporting information  Click here for additional data file
Genes (6): AXIN2 CDK5RAP3 CYBA HGF MANSC1 PLXNA2

Column: PUL2-13-e12191-s003.xlsx-Sheet1-Unnamed_657
Caption: their association with complicated COVID‐19 infection. The endophenotype‐associated genes can be found in File **S3**  Supporting information  Click here for additional data file
Genes (6): AIFM1 CXCL3 FZD4 KDR PML SLAMF1

Column: PUL2-13-e12191-s003.xlsx-Sheet1-Unnamed_658
Caption: their association with complicated COVID‐19 infection. The endophenotype‐associated genes can be found in File **S3**  Supporting information  Click here for additional data file
Genes (6): ACP5 BCL2L12 DHRS3 GSTT2 HHLA2 LAMP2

Column: PUL2-13-e12191-s003.xlsx-Sheet1-Unnamed_659
Caption: their association with complicated COVID‐19 infection. The endophenotype‐associated genes can be found in File **S3**  Supporting information  Click here for additional data file
Genes (5): CASP8 CD33 KCNK9 PLAAT4 PYCARD

Column: PUL2-13-e12191-s003.xlsx-Sheet1-Unnamed_660
Caption: their association with complicated COVID‐19 infection. The endophenotype‐associated genes can be found in File **S3**  Supporting information  Click here for additional data file
Genes (6): ALK KRT16 LTBP4 RGS2 SERPINB8 TCERG1L

Column: PUL2-13-e12191-s003.xlsx-Sheet1-Unnamed_661
Caption: their association with complicated COVID‐19 infection. The endophenotype‐associated genes can be found in File **S3**  Supporting information  Click here for additional data file
Genes (6): B4GALT5 CABIN1 HSF4 PKD1 PLCD4 PRKCE

Column: PUL2-13-e12191-s003.xlsx-Sheet1-Unnamed_662
Caption: their association with complicated COVID‐19 infection. The endophenotype‐associated genes can be found in File **S3**  Supporting information  Click here for additional data file
Genes (6): ACP1 FLT4 LDAF1 MTOR SEC14L1 TRIM5

Column: PUL2-13-e12191-s003.xlsx-Sheet1-Unnamed_663
Caption: their association with complicated COVID‐19 infection. The endophenotype‐associated genes can be found in File **S3**  Supporting information  Click here for additional data file
Genes (6): CRHBP EIF2AK4 FYN KRT2 PFKFB1 TRPM3

Column: PUL2-13-e12191-s003.xlsx-Sheet1-Unnamed_664
Caption: their association with complicated COVID‐19 infection. The endophenotype‐associated genes can be found in File **S3**  Supporting information  Click here for additional data file
Genes (6): ADAM33 AMBN CHD1L CLEC5A GGT1 SIRT6

Column: PUL2-13-e12191-s003.xlsx-Sheet1-Unnamed_665
Caption: their association with complicated COVID‐19 infection. The endophenotype‐associated genes can be found in File **S3**  Supporting information  Click here for additional data file
Genes (6): CINP GH1 KCNIP4 PRSS3 PYCARD TANC2

Column: PUL2-13-e12191-s003.xlsx-Sheet1-Unnamed_666
Caption: their association with complicated COVID‐19 infection. The endophenotype‐associated genes can be found in File **S3**  Supporting information  Click here for additional data file
Genes (6): CALM3 ENPP1 FGF20 GALNT15 GHSR IRF9

Column: PUL2-13-e12191-s003.xlsx-Sheet1-Unnamed_667
Caption: their association with complicated COVID‐19 infection. The endophenotype‐associated genes can be found in File **S3**  Supporting information  Click here for additional data file
Genes (6): AMPD1 AXL HMGA2 HSPA2 RPS15A UNC13D

Column: PUL2-13-e12191-s003.xlsx-Sheet1-Unnamed_668
Caption: their association with complicated COVID‐19 infection. The endophenotype‐associated genes can be found in File **S3**  Supporting information  Click here for additional data file
Genes (6): ACTN4 GPAM GPR17 GSDMA PICALM PRKCD

Column: PUL2-13-e12191-s003.xlsx-Sheet1-Unnamed_669
Caption: their association with complicated COVID‐19 infection. The endophenotype‐associated genes can be found in File **S3**  Supporting information  Click here for additional data file
Genes (6): CD19 DNAJB2 ENOSF1 GAD1 MRPL34 MYH2

Column: PUL2-13-e12191-s003.xlsx-Sheet1-Unnamed_670
Caption: their association with complicated COVID‐19 infection. The endophenotype‐associated genes can be found in File **S3**  Supporting information  Click here for additional data file
Genes (6): MS4A1 PGP PPARD TLR2 TRIM62 UGP2

Column: PUL2-13-e12191-s003.xlsx-Sheet1-Unnamed_671
Caption: their association with complicated COVID‐19 infection. The endophenotype‐associated genes can be found in File **S3**  Supporting information  Click here for additional data file
Genes (6): CXCL14 DLL1 GPC1 MORF4L1 PHYH PRKCH

Column: PUL2-13-e12191-s003.xlsx-Sheet1-Unnamed_672
Caption: their association with complicated COVID‐19 infection. The endophenotype‐associated genes can be found in File **S3**  Supporting information  Click here for additional data file
Genes (6): CLOCK CRIPTO GCLC GHRL MPV17L2 PRKG1

Column: PUL2-13-e12191-s003.xlsx-Sheet1-Unnamed_673
Caption: their association with complicated COVID‐19 infection. The endophenotype‐associated genes can be found in File **S3**  Supporting information  Click here for additional data file
Genes (6): APOM CD40 ESYT2 GNAQ HSP90B1 TNFSF13B

Column: PUL2-13-e12191-s003.xlsx-Sheet1-Unnamed_674
Caption: their association with complicated COVID‐19 infection. The endophenotype‐associated genes can be found in File **S3**  Supporting information  Click here for additional data file
Genes (6): APOBEC3B CTF1 EIF2AK2 GLI1 GPCPD1 SP2

Column: PUL2-13-e12191-s003.xlsx-Sheet1-Unnamed_675
Caption: their association with complicated COVID‐19 infection. The endophenotype‐associated genes can be found in File **S3**  Supporting information  Click here for additional data file
Genes (5): CD40LG GLI2 HLA-DQA1 NUDC WDR41

Column: PUL2-13-e12191-s003.xlsx-Sheet1-Unnamed_676
Caption: their association with complicated COVID‐19 infection. The endophenotype‐associated genes can be found in File **S3**  Supporting information  Click here for additional data file
Genes (6): FAM43A FCGR3A GLO1 HPSE RNF7 SLC2A9

Column: PUL2-13-e12191-s003.xlsx-Sheet1-Unnamed_677
Caption: their association with complicated COVID‐19 infection. The endophenotype‐associated genes can be found in File **S3**  Supporting information  Click here for additional data file
Genes (6): DRD2 HLA-DRA PSMA6 TCF19 TMEM165 TRAF4

Column: PUL2-13-e12191-s003.xlsx-Sheet1-Unnamed_678
Caption: their association with complicated COVID‐19 infection. The endophenotype‐associated genes can be found in File **S3**  Supporting information  Click here for additional data file
Genes (6): CLEC11A DUSP1 FECH HCK ISG15 LGALS14

Column: PUL2-13-e12191-s003.xlsx-Sheet1-Unnamed_679
Caption: their association with complicated COVID‐19 infection. The endophenotype‐associated genes can be found in File **S3**  Supporting information  Click here for additional data file
Genes (6): CFH DEPDC5 DUSP2 HEY2 PFKP SLC44A2

Column: PUL2-13-e12191-s003.xlsx-Sheet1-Unnamed_680
Caption: their association with complicated COVID‐19 infection. The endophenotype‐associated genes can be found in File **S3**  Supporting information  Click here for additional data file
Genes (6): CD81 EDN3 FBXW4 GTPBP1 KIR2DL5A NGF

Column: PUL2-13-e12191-s003.xlsx-Sheet1-Unnamed_681
Caption: their association with complicated COVID‐19 infection. The endophenotype‐associated genes can be found in File **S3**  Supporting information  Click here for additional data file
Genes (6): CD300E CDK2AP2 DRP2 JAG2 MLEC WDR55

Column: PUL2-13-e12191-s003.xlsx-Sheet1-Unnamed_682
Caption: their association with complicated COVID‐19 infection. The endophenotype‐associated genes can be found in File **S3**  Supporting information  Click here for additional data file
Genes (5): AIF1 CBS NR1H4 TMEM179B WDR13

Column: PUL2-13-e12191-s003.xlsx-Sheet1-Unnamed_683
Caption: their association with complicated COVID‐19 infection. The endophenotype‐associated genes can be found in File **S3**  Supporting information  Click here for additional data file
Genes (6): EGR1 ELOVL2 MAP2K1 NR1D2 UTS2 WIPF3

Column: PUL2-13-e12191-s003.xlsx-Sheet1-Unnamed_684
Caption: their association with complicated COVID‐19 infection. The endophenotype‐associated genes can be found in File **S3**  Supporting information  Click here for additional data file
Genes (6): AHCY CDC42 CDKAL1 CFD CLEC2D RAPGEF3

Column: PUL2-13-e12191-s003.xlsx-Sheet1-Unnamed_685
Caption: their association with complicated COVID‐19 infection. The endophenotype‐associated genes can be found in File **S3**  Supporting information  Click here for additional data file
Genes (5): ARL10 DDC PINX1 TNFRSF10D TNFSF4

Column: PUL2-13-e12191-s003.xlsx-Sheet1-Unnamed_686
Caption: their association with complicated COVID‐19 infection. The endophenotype‐associated genes can be found in File **S3**  Supporting information  Click here for additional data file
Genes (5): BANK1 CD55 DEFA1 GDF11 MGAT5

Column: PUL2-13-e12191-s003.xlsx-Sheet1-Unnamed_687
Caption: their association with complicated COVID‐19 infection. The endophenotype‐associated genes can be found in File **S3**  Supporting information  Click here for additional data file
Genes (5): DEFA5 ITPKB LY9 PTBP2 VPS13D

Column: PUL2-13-e12191-s003.xlsx-Sheet1-Unnamed_688
Caption: their association with complicated COVID‐19 infection. The endophenotype‐associated genes can be found in File **S3**  Supporting information  Click here for additional data file
Genes (5): AVPR1A DBP GPLD1 PTPRH RCBTB1

Column: PUL2-13-e12191-s003.xlsx-Sheet1-Unnamed_689
Caption: their association with complicated COVID‐19 infection. The endophenotype‐associated genes can be found in File **S3**  Supporting information  Click here for additional data file
Genes (5): DAO GRPR NGFR RXFP1 TMLHE

Column: PUL2-13-e12191-s003.xlsx-Sheet1-Unnamed_690
Caption: their association with complicated COVID‐19 infection. The endophenotype‐associated genes can be found in File **S3**  Supporting information  Click here for additional data file
Genes (5): ABCB6 CYP17A1 ETNK2 PYY ZC3HAV1

Column: PUL2-13-e12191-s003.xlsx-Sheet1-Unnamed_691
Caption: their association with complicated COVID‐19 infection. The endophenotype‐associated genes can be found in File **S3**  Supporting information  Click here for additional data file
Genes (5): ARIH2 DOLK LACC1 RHOF THNSL2

Column: PUL2-13-e12191-s003.xlsx-Sheet1-Unnamed_692
Caption: their association with complicated COVID‐19 infection. The endophenotype‐associated genes can be found in File **S3**  Supporting information  Click here for additional data file
Genes (5): ADRB1 GPI IMPACT MUC20 ZEB1

Column: PUL2-13-e12191-s003.xlsx-Sheet1-Unnamed_693
Caption: their association with complicated COVID‐19 infection. The endophenotype‐associated genes can be found in File **S3**  Supporting information  Click here for additional data file
Genes (5): ADORA1 COL1A2 FCGR2B MCM10 TMEM126B

Column: PUL2-13-e12191-s003.xlsx-Sheet1-Unnamed_694
Caption: their association with complicated COVID‐19 infection. The endophenotype‐associated genes can be found in File **S3**  Supporting information  Click here for additional data file
Genes (5): FCER1A INPP5D LOXL1 PFKFB2 RAB25

Column: PUL2-13-e12191-s003.xlsx-Sheet1-Unnamed_695
Caption: their association with complicated COVID‐19 infection. The endophenotype‐associated genes can be found in File **S3**  Supporting information  Click here for additional data file
Genes (5): EPX F11 GLI3 LEPR RCBTB1

Column: PUL2-13-e12191-s003.xlsx-Sheet1-Unnamed_696
Caption: their association with complicated COVID‐19 infection. The endophenotype‐associated genes can be found in File **S3**  Supporting information  Click here for additional data file
Genes (5): CCL28 FADS1 GLI2 PTK2B TANK

Column: PUL2-13-e12191-s003.xlsx-Sheet1-Unnamed_697
Caption: their association with complicated COVID‐19 infection. The endophenotype‐associated genes can be found in File **S3**  Supporting information  Click here for additional data file
Genes (5): ALB GTPBP2 LMAN1 NR4A3 TSPO

Column: PUL2-13-e12191-s003.xlsx-Sheet1-Unnamed_698
Caption: their association with complicated COVID‐19 infection. The endophenotype‐associated genes can be found in File **S3**  Supporting information  Click here for additional data file
Genes (5): ALCAM FAM162A SNX19 TACC2 TSC1

Column: PUL2-13-e12191-s003.xlsx-Sheet1-Unnamed_699
Caption: their association with complicated COVID‐19 infection. The endophenotype‐associated genes can be found in File **S3**  Supporting information  Click here for additional data file
Genes (5): ELN IGFBP3 LRP2 PELI3 SLC25A36

Column: PUL2-13-e12191-s003.xlsx-Sheet1-Unnamed_700
Caption: their association with complicated COVID‐19 infection. The endophenotype‐associated genes can be found in File **S3**  Supporting information  Click here for additional data file
Genes (5): CCL17 ECE1 GLIS3 LRP6 RHOG

Column: PUL2-13-e12191-s003.xlsx-Sheet1-Unnamed_701
Caption: their association with complicated COVID‐19 infection. The endophenotype‐associated genes can be found in File **S3**  Supporting information  Click here for additional data file
Genes (5): EGFR EPO GHDC LRP5 SIX3

Column: PUL2-13-e12191-s003.xlsx-Sheet1-Unnamed_702
Caption: their association with complicated COVID‐19 infection. The endophenotype‐associated genes can be found in File **S3**  Supporting information  Click here for additional data file
Genes (5): CCDC97 EP300 LRPAP1 PPARG RAPGEF1

Column: PUL2-13-e12191-s003.xlsx-Sheet1-Unnamed_703
Caption: their association with complicated COVID‐19 infection. The endophenotype‐associated genes can be found in File **S3**  Supporting information  Click here for additional data file
Genes (5): ERCC1 GFI1 KIR2DS3 SCAI ZNF268

Column: PUL2-13-e12191-s003.xlsx-Sheet1-Unnamed_704
Caption: their association with complicated COVID‐19 infection. The endophenotype‐associated genes can be found in File **S3**  Supporting information  Click here for additional data file
Genes (5): CKAP4 FCN1 KRT5 MXD4 SEMA6D

Column: PUL2-13-e12191-s003.xlsx-Sheet1-Unnamed_705
Caption: their association with complicated COVID‐19 infection. The endophenotype‐associated genes can be found in File **S3**  Supporting information  Click here for additional data file
Genes (5): ACAT2 FGG ORC3 PYGL SUMO1
